Gene lists read by software from the paper's tables and supplementary files (Rummagene). Names were converted to human gene symbols, whatever the organism studied; row order is not kept.

Genes (6): APOA1, CDK2, AGTR2, ELN, AURKA, XDH
Column: pcbi.1011945.s001.pdf-2-Protein_Name

Genes (6): MGST1, TGFB3, ABCD2, KCNH2, SLC25A6, LCN2
Column: pcbi.1011945.s001.pdf-3-IL1R1

Genes (6): CD33, MMP25, HRH4, REG1A, SCN2A, GLP2R
Column: pcbi.1011945.s001.pdf-4-Protein_Name

Genes (14): ERBB2, PIK3R1, P2RY12, MME, HIF1A, HTR1A, SDCBP, RPS6KB1, TNFSF10, CYLD, HSP90AB1, ADORA1, HLA-A, EEF2
Column: pcbi.1011945.s001.pdf-35-CREB1

Paper: PMC11034645
